Paper: PMC11853957
Source: Rummagene, which extracts columns of genes from supplementary tables. Genes are given as human symbols even where the study used another organism, and not in the table's order.

Column: 12943_2025_2264_MOESM2_ESM.xlsx-Annotation-MyList; 12943_2025_2264_MOESM2_ESM.xlsx-Annotation-Gene_Symbol
Genes (629): AACS ABCB6 ACAA2 ACTG1 ACTMAP ACTN4 ACTR6 ADD2 ADGRE5 ADIRF AFAP1L1 AFAP1L2 AIP AJUBA AKAP12 AKR1A1 AKT1S1 ALCAM ALDH1A3 ALG2 AMPD2 ANO1 ANO4 ANXA3 ANXA5 ANXA8L1 AP1G2 AP1S2 APOBEC3B APPL2 ARAP1 ARCN1 ARHGAP29 ARHGAP6 ARHGDIB ARHGEF1 ARHGEF10 ARHGEF18 ARHGEF28 ARK2N ARL4C ARL6IP4 ARMC6 ARPIN-AP3S2 ASAP1 ASAP2 ASL AXL B2M B4GALT1 B4GALT5 BANF1 BASP1 BCAR1 BCAR3 BCAT1 BCKDK BCL10 BCL2L1 BCL2L12 BIN1 BIRC2 BLM BTG4 BZW1 C11orf68 C14orf119 C19orf33 CAB39 CALU CANT1 CANX CAP1 CAPG CAPN2 CARD11 CARHSP1 CASP3 CASP7 CASP8 CAV1 CAVIN1 CAVIN3 CBFA2T2 CCDC71L CCDC91 CCDC9B CCND1 CCS CD44 CD59 CDC123 CDC20 CDH1 CDH2 CDK16 CDK6 CELSR1 CEP131 CEP170 CFL1 CGAS CHMP7 CHP1 CHPF CIT CLIC1 CLIP1 CLPTM1L CLTA CLTB CLTC CMBL CMC2 CMPK1 CNN3 CNPY4 COL12A1 COL17A1 COPB1 CORO1A CPNE1 CPPED1 CRBN CRELD2 CRTAP CSDE1 CTTN CTTNBP2NL CUL5 CUTC CYCS CYP2S1 CZIB DAP DCTD DCTPP1 DDAH2 DDX39A DDX55 DENR DHX32 DIABLO DICER1 DNAJB1 DNAJB11 DNAJB2 DNAJB6 DNAJC10 DNAJC16 DNAJC25-GNG10 DNMT1 DOCK1 DPP3 DPYSL3 DRAP1 DSE DST ECPAS ECT2 EEF1AKMT2 EGFR EHBP1L1 EHD2 EIF1AD EIF2B1 EIF4A2 ELMO1 ELOVL1 ELOVL5 EMC9 ENO2 EPHA2 EPS8L2 ERAP1 ERC1 ERLIN1 ETHE1 EXPH5 EXT2 F11R F3 FADD FADS1 FAM111B FAM114A1 FAM177A1 FAM219A FAM50A FANCM FBRS FBXL6 FGFBP1 FKBP10 FKBP14 FKBP15 FLNA FLNB FOSL1 FPGS FRMD6 FRYL FTL FUT8 FZR1 GALNT1 GALNT6 GALNT7 GALT GCC1 GCLM GDA GFPT2 GFUS GIGYF1 GIPC1 GIPC2 GJB3 GNAI3 GNB1L GNB2 GNB4 GNG10 GNG12 GNG5 GNL3L GOLT1B GPC1 GPRIN1 GSN GSTP1 GTPBP6 GTSE1 H1-1 H1-5 H3-5 HASPIN HCCS HELLS HGH1 HIP1R HLA-A HLA-B HLA-G HMGA2 HMGCS1 HNRNPM HNRNPUL1 HOMER3 HOOK1 HSD17B11 HSD17B12 HSDL2 HSPA5 HSPBP1 HUS1 HYOU1 IBTK ICAM1 IFI35 IGF2BP1 IKBIP IL1A IL1B INAVA INPP4B INPP5E IRS2 IRX2 ITGA3 ITGA5 ITGA6 ITGAV ITGB1 ITGB4 ITGB6 ITPK1 ITPR2 JUN JUNB KALRN KCNAB2 KCNK1 KCNN4 KCTD12 KIF13A KIF14 KIF16B KIF2C KIFAP3 KLC2 KNSTRN KPNA2 KRT18 KTI12 L3HYPDH LAMB3 LAMC1 LAMC2 LANCL2 LARP1B LASP1 LCP1 LGALS1 LIG4 LMAN1 LNPEP LRPAP1 LRRC42 LRRC8E LSM14A LSR LTO1 MAGEA4 MAGEB2 MAGED2 MAN2A1 MAN2B1 MAP1B MAP4K4 MAX MB21D2 MBOAT2 MBOAT7 MCTS1 MGMT MGST1 MICAL3 MID1 MIMS1 MISP MKNK1 MNX1 MSRA MTCL1 MTCL2 MTHFD1 MVB12A MVP MYADM MYH14 MYH9 MYL1 MYL12A MYL6 MYO19 MYO1E MYO6 MYSM1 NAGA NAP1L1 NAPG NAV3 NCEH1 NDOR1 NECAP2 NEDD4L NFKB2 NFKBIE NHEJ1 NHERF2 NHLRC2 NIBAN1 NLRP2 NMI NOLC1 NPC2 NQO1 NQO2 NSUN2 NT5E NUDT19 NUF2 NUMBL NUP50 OGFOD2 P3H2 P4HB PACS1 PACSIN2 PAK2 PAK4 PALM2AKAP2 PARD6B PAXX PBDC1 PCNT PCSK9 PDCD2L PDCD6 PDE4DIP PDIA4 PDLIM5 PDLIM7 PEDS1 PHKA1 PHLDA1 PHLDA2 PHLDA3 PI4K2A PIN1 PITPNM1 PJA1 PKN1 PLAU PLEK2 PLGRKT PLOD3 PMM1 PNPLA6 POGLUT2 POLE3 POLE4 PON2 PPFIA1 PPFIA3 PPFIBP1 PPIL3 PPP1R13L PPP1R18 PPP3CA PPP3R1 PPP4C PPP4R1 PPP4R3A PPP6R1 PRC1 PRPF38B PRPS2 PRRG4 PSMC1 PSMD2 PSMD5 PSMD9 PTBP3 PTK2B PTPN12 PTPN2 PTPRE PTPRF PTPRK PTRH1 PTRH2 PTS PWP2 PXDN PYCARD PYCR1 QKI QNG1 QPCTL QSOX2 RAB12 RAB1B RAB31 RAB3A RAB8A RAB9A RABAC1 RAC2 RAI14 RALB RALGPS2 RANGRF RAPH1 RBM7 RECQL RELA RELB REPS2 REV3L RFTN1 RGS10 RHEB RIC1 RIC8A RILPL1 RIN1 RNMT RPS6KA4 RPS7 RSU1 SACK1H SAMD4B SAMD9 SARS2 SBDS SBNO1 SDHAF2 SEC16A SEC22B SEC24D SELENOS SEMA4B SERPINB5 SETD5 SETX SFN SH3BGRL SH3BGRL3 SH3BP4 SH3KBP1 SIPA1 SLC12A9 SLC16A2 SLC16A3 SLC19A1 SLC25A22 SLC25A24 SLC2A6 SLC30A7 SLC38A10 SLC39A10 SLC39A14 SLC39A7 SLC44A2 SLC4A2 SLC9A1 SLCO4A1 SLFN11 SMAD4 SMIM7 SMTN SNAP47 SORT1 SOX9 SPART SPDL1 SPINT2 SPIRE1 SQLE SQOR SRSF4 STAT3 STAU1 STC2 STK17A STK4 SUN2 SURF4 SYNE1 SYNJ2 TAB2 TACC2 TACSTD2 TAOK3 TBC1D10B TBC1D22A TBCB TBL3 TCEAL3 TDP1 TDRKH TEP1 TGFB1I1 TGFBI TINAGL1 TK1 TLE4 TM9SF2 TMED10 TMED2 TMED5 TMED9 TMEM205 TMEM258 TMEM263 TMEM40 TMEM41B TMUB1 TMX3 TNFAIP3 TNFRSF21 TOE1 TOR1B TPBG TPM2 TRABD TRAF7 TRAM2 TRIM44 TRIM5 TRIO TRIP10 TRIP13 TRMU TSC1 TSC2 TSPAN10 TSPYL5 TTC13 TTK TUBB3 TUBB4A TUBB6 TXN TXNIP TYMS UAP1 UBA6 UBE2C UBE2S UBE3C UFC1 UHRF1 UNC13D USP14 UTS2 VASP VAT1 VAV2 VEGFA VIM VPS37B VPS4B VTI1A WDR3 WDR36 WDR62 WEE1 YAP1 ZC3H7B ZCCHC8 ZFAND6 ZFHX3 ZFP36L1 ZMPSTE24 ZNRD2 ZWILCH

Column: 12943_2025_2264_MOESM3_ESM.xlsx-Mean_rank_4-Protein
Genes (512): AAK1 ABL1 ABL2 ACVR1 ACVR1B ACVR1C ACVR2A ACVR2B ACVRL1 ADCK1 ADCK2 ADCK5 AKT1 AKT2 AKT3 ALK ALPK1 ALPK2 ALPK3 AMHR2 ANKK1 ARAF ATM ATR AURKA AURKB AURKC AXL BCKDK BLK BMP2K BMPR1A BMPR1B BMPR2 BMX BRAF BRSK1 BRSK2 BTK BUB1 BUB1B CAMK1 CAMK1D CAMK1G CAMK2A CAMK2B CAMK2D CAMK2G CAMK4 CAMKK1 CAMKK2 CAMKV CASK CDC42BPA CDC42BPB CDC42BPG CDC7 CDK1 CDK10 CDK11A CDK11B CDK12 CDK13 CDK14 CDK15 CDK16 CDK17 CDK18 CDK19 CDK2 CDK20 CDK3 CDK4 CDK5 CDK6 CDK7 CDK8 CDK9 CDKL1 CDKL2 CDKL3 CDKL4 CDKL5 CHEK1 CHEK2 CILK1 CIT CLK1 CLK2 CLK3 CLK4 COQ8A COQ8B CSF1R CSK CSNK1A1 CSNK1A1L CSNK1D CSNK1E CSNK1G1 CSNK1G2 CSNK1G3 CSNK2A1 CSNK2A2 CSNK2A3 DAPK1 DAPK2 DAPK3 DCLK1 DCLK2 DCLK3 DDR1 DDR2 DMPK DSTYK DYRK1A DYRK1B DYRK2 DYRK3 DYRK4 EEF2K EIF2AK1 EIF2AK2 EIF2AK3 EIF2AK4 EPHA1 EPHA10 EPHA2 EPHA3 EPHA4 EPHA5 EPHA6 EPHA7 EPHA8 EPHB1 EPHB2 EPHB3 EPHB4 EPHB6 ERBB2 ERBB3 ERBB4 ERN1 ERN2 FASTK FER FES FGFR1 FGFR2 FGFR3 FGFR4 FGR FLT1 FLT3 FLT4 FRK FYN GAK GRK1 GRK2 GRK3 GRK4 GRK5 GRK6 GRK7 GSK3A GSK3B GUCY2C GUCY2D GUCY2F HASPIN HCK HIPK1 HIPK2 HIPK3 HIPK4 HUNK IGF1R IKBKB IKBKE ILK INSR INSRR IRAK1 IRAK2 IRAK3 IRAK4 ITK JAK1 JAK2 JAK3 KALRN KDR KIT KSR1 KSR2 LATS1 LATS2 LCK LIMK1 LIMK2 LMTK1 LMTK2 LMTK3 LRRK1 LRRK2 LTK LYN MAK MAP2K1 MAP2K2 MAP2K3 MAP2K4 MAP2K5 MAP2K6 MAP2K7 MAP3K1 MAP3K10 MAP3K11 MAP3K12 MAP3K13 MAP3K14 MAP3K15 MAP3K19 MAP3K2 MAP3K20 MAP3K21 MAP3K3 MAP3K4 MAP3K5 MAP3K6 MAP3K7 MAP3K8 MAP3K9 MAP4K1 MAP4K2 MAP4K3 MAP4K4 MAP4K5 MAPK1 MAPK10 MAPK11 MAPK12 MAPK13 MAPK14 MAPK15 MAPK3 MAPK4 MAPK6 MAPK7 MAPK8 MAPK9 MAPKAPK2 MAPKAPK3 MAPKAPK5 MARK1 MARK2 MARK3 MARK4 MAST1 MAST2 MAST3 MAST4 MASTL MATK MELK MERTK MET MINK1 MKNK1 MKNK2 MLKL MOK MOS MST1R MTOR MUSK MYLK MYLK2 MYLK3 MYLK4 MYO3A MYO3B NEK1 NEK10 NEK11 NEK2 NEK3 NEK4 NEK5 NEK6 NEK7 NEK8 NEK9 NIM1K NLK NPR1 NPR2 NRBP1 NRBP2 NRK NTRK1 NTRK2 NTRK3 NUAK1 NUAK2 OBSCN OXSR1 PAK1 PAK2 PAK3 PAK4 PAK5 PAK6 PAN3 PASK PBK PDGFRA PDGFRB PDIK1L PDK1 PDK2 PDK3 PDK4 PDPK1 PEAK1 PHKG1 PHKG2 PI4KA PIK3C2B PIK3C2G PIK3CA PIK3CB PIK3CD PIK3CG PIK3R4 PIM1 PIM2 PIM3 PINK1 PIP4K2C PIP5K1A PIP5K1B PIP5K1C PKDCC PKMYT1 PKN1 PKN2 PKN3 PLK1 PLK2 PLK3 PLK4 PLK5 PNCK POMK PRAG1 PRKAA1 PRKAA2 PRKACA PRKACB PRKACG PRKCB PRKCD PRKCE PRKCG PRKCH PRKCI PRKCQ PRKCZ PRKD1 PRKD2 PRKD3 PRKDC PRKG1 PRKG2 PRKX PRP4K PSKH1 PSKH2 PTK2 PTK6 PTK7 PXK RAF1 RET RIOK1 RIOK2 RIOK3 RIPK1 RIPK2 RIPK3 RIPK4 RNASEL ROCK1 ROCK2 ROR1 ROR2 ROS1 RPS6KA1 RPS6KA2 RPS6KA3 RPS6KA4 RPS6KA5 RPS6KA6 RPS6KB1 RPS6KB2 RPS6KC1 RPS6KL1 RSKR RYK SBK1 SBK2 SBK3 SCYL1 SCYL2 SCYL3 SGK1 SGK2 SGK3 SIK1 SIK2 SIK3 SLK SMG1 SNRK SPEG SRMS SRPK1 SRPK2 SRPK3 STK10 STK11 STK16 STK17A STK17B STK24 STK25 STK26 STK3 STK31 STK32A STK32B STK32C STK33 STK35 STK36 STK38 STK38L STK39 STK4 STK40 STKLD1 STRADA STRADB STYK1 SYK TAOK1 TAOK2 TAOK3 TBCK TBK1 TEC TEK TESK1 TESK2 TEX14 TGFBR1 TGFBR2 TIE1 TLK1 TLK2 TNIK TNK1 TNK2 TNNI3K TP53RK TRIB1 TRIB2 TRIB3 TRIO TRPM6 TRPM7 TSSK1B TSSK2 TSSK3 TSSK4 TSSK6 TTBK1 TTBK2 TTK TTN TXK TYK2 TYRO3 UHMK1 ULK1 ULK2 ULK3 ULK4 VRK1 VRK2 VRK3 WEE1 WEE2 WHR1 WNK1 WNK2 WNK3 WNK4 YES1 ZAP70

Column: 12943_2025_2264_MOESM4_ESM.xlsx-Sheet1-Unnamed_1
Genes (98): ATM ATR AURKB AXL BRAF BUB1 CAMK2A CAMK2B CAMK2G CDC7 CDK1 CDK14 CDK16 CDK19 CDK2 CDK3 CDK4 CDK5 CDK6 CDK7 CDK9 CSNK2A1 CSNK2A2 CSNK2B DYRK2 DYRK3 EEF2K EGFR EIF2AK2 FGFR1 FGR FLT3 FLT4 GRK2 GSK3A GSK3B HIPK2 HIPK3 IKBKE ILK INSR JAK2 LATS1 LATS2 LIMK1 LIMK2 LYN MAP2K1 MAP2K2 MAP2K7 MAP3K1 MAPK1 MAPK10 MAPK11 MAPK15 MAPK3 MAPKAPK2 MAPKAPK3 MARK1 MARK4 NEK2 PAK1 PAK2 PAK4 PBK PDK2 PGK1 PKN1 PKN3 PLK1 PLK3 PRKACA PRKCA PRKCD PRKCE PRKCG PRKCI PRKD1 PRKD2 PRKD3 PRKDC PRKG2 PTK2 ROCK2 RPS6KA3 RPS6KA4 RPS6KA5 SGK1 SGK2 SGK3 SRMS STK11 TBK1 TESK1 TTK ULK1 VRK1 ZAP70

Column: 12943_2025_2264_MOESM4_ESM.xlsx-Sheet1-Unnamed_2
Genes (164): ABL1 AKT1 AKT2 AKT3 ATM ATR AURKA AURKB AXL BCR BMX BRAF BUB1 CAMK2A CAMK2B CAMK2G CDC14A CDC14B CDC7 CDK1 CDK14 CDK16 CDK19 CDK2 CDK3 CDK4 CDK5 CDK6 CDK7 CDK9 CHEK1 CSNK1A1 CSNK1D CSNK1E CSNK1G1 CSNK1G2 CSNK1G3 CSNK2A1 CSNK2A2 CSNK2B DUSP1 DUSP3 DUSP4 DYRK2 DYRK3 EEF2K EGFR EIF2AK2 FGFR1 FGR FLT3 FLT4 FYN GRK2 GSK3A GSK3B HIPK2 HIPK3 IKBKE ILK INSR JAK2 LATS1 LATS2 LCK LIMK1 LIMK2 LYN MAP2K1 MAP2K2 MAP2K7 MAP3K1 MAPK1 MAPK10 MAPK11 MAPK14 MAPK15 MAPK3 MAPK6 MAPK8 MAPK9 MAPKAPK2 MAPKAPK3 MARK1 MARK3 MARK4 MET MTOR NEK2 NUAK1 PAK1 PAK2 PAK4 PBK PDK1 PDK2 PDK3 PDK4 PDP1 PDP2 PGK1 PIM1 PKM PKN1 PKN3 PLK1 PLK3 PPM1D PPP3CA PPP3CB PPP3CC PRKAA1 PRKAA2 PRKACA PRKCA PRKCB PRKCD PRKCE PRKCG PRKCI PRKCZ PRKD1 PRKD2 PRKD3 PRKDC PRKG1 PRKG2 PTK2 PTK6 PTPN1 PTPN11 PTPN22 PTPN6 PTPN7 PTPRA PTPRB PTPRC PTPRE PTPRH PTPRJ PTPRK RET ROCK2 RPS6KA1 RPS6KA3 RPS6KA4 RPS6KA5 RPS6KB1 RPS6KB2 SGK1 SGK2 SGK3 SIK1 SRC SRMS STK11 STK38 SYK TBK1 TESK1 TTK ULK1 VRK1 ZAP70
